Source: Rummagene, which extracts columns of genes from supplementary tables. Genes are given as human symbols even where the study used another organism, and not in the table's order.

Genes (10): TFCP2L1 FOXA1 GATA5 MYRFL RFX6 ISL1 FOXA3 CDX1 FOXA2 ISX
Column: BMRI2021-9121478.nxml--Transcription_factors
Caption: CHEA3 prediction show that RFX6 ranks highest among the TFs involved in downregulated DEGs (**Table 2**)  The top 10 transcription factors of prediction resultsRFX6FOXA3TFCP2L1GATA5MYRFLISXFOXA2ISL1CDX1FOXA1

Paper: PMC8616677
